Paper: PMC9922463 (part 1 of 3)
Source: Rummagene, which extracts columns of genes from supplementary tables. Genes are given as human symbols even where the study used another organism, and not in the table's order.

Column: 12935_2023_2863_MOESM1_ESM.xlsx-SuppTab_2-Unnamed_7
Caption: 82 patients who underwent planned resection at Pauls Stradins Clinical University Hospital, Latvia from 20**1**  Additional file 1: Table S1. Patient clinical data and medical treatment information. Differentially expressed genes between non-functioning PitNET and growth hormone secreting PitNET types. Table S2. Enrichment results for non-functioning PitNET and growth hormone secreting PitNET type differentially expressed genes obtained from STRING-db (v11.5) (Sorted by decreasing enrichment strength, FDR < 0.05). Table S3. Summary of enrichment results for non-functioning PitNET and growth hormone secreting PitNET type from STRING-db(v11.5) (Sorted alphabetically by compartment, FDR < 0.05). Table S4. Growth hormone associated enrichment results for non-functioning PitNET and growth hormone secreting PitNET type from STRING-db(v11.5). Table S5. Molecule transport channel associated enrichment results for non-functioning PitNET and growth hormone secreting PitNET type from STRING-db(v11.5) (Sorted by enrichment strength, FDR < 0.05). Table S6. Protein-protein interaction matrix from non-functioning PitNET and growth hormone secreting PitNET type with interaction scores represented for each interaction type. Table S7. Detected differentially expressed genes from non-functioning PitNET and growth hormone secreting PitNET type comparison overlaping with a curated literature list of 236. Table S8. Differentially expressed genes between SSA treated/untreated somatotrophin secreting PitNET tissue groups. Table S9. Functional enrichment results for differentially expressed genes between SSA treated/untreated PitNET somatotrophin groups. Table S10. Protein-Protein interaction results for differentially expressed genes between SSA treated/untreated PitNET GH groups (FDR < 0.05). Table S11. Differentially expressed genes between octreotide treated pituispheres at all time points (time-series, LRT) and untreated control (LRT, Sorted by P-adjusted values, L2FC > +/- 0.58, P-adjusted < 0.05). Table S12. Differentially expressed genes between cabergoline treated pituispheres at all time points (time-series, LRT) and untreated control. Table S13. Differentially expressed genes between cabergoline treated pituispheres after incubation of 8h and untreated control (Wald test, Sorted by P-adjusted values, L2FC > +/- 0.58, P-adjusted < 0.05). Table S14. Differentially expressed genes between cabergoline treated pituispheres at all time points (time-series, LRT) and untreated control (LRT, Sorted by P-adjusted values, L2FC > +/- 0.58, P-adjusted < 0.05). Table S15. Differentially expressed genes between octreotide treated pituispheres after incubation of 4h and untreated control. Table S16. Differentially expressed genes between octreotide treated pituispheres after incubation of 8h and untreated control (Wald test, Sorted by P-adjusted values, L2FC > +/- 0.58, P-adjusted < 0.05). Table S17. Differentially expressed genes between octreotide treated pituispheres after [...]
Genes (962): AANAT, ABCA8, ACADL, ACAN, ACER3, ACP7, ACR, ACSBG2, ACSF2, ACSM2B, ACTA1, ADAM11, ADAM21, ADAM23, ADAM29, ADAMTS14, ADAMTS15, ADAMTS17, ADARB2, ADCYAP1, ADH1A, ADH1C, ADORA1, ADRA2A, ADTRP, AFF2, AFP, AIPL1, AKAP3, ALB, ALDH1A2, ALDH1A3, ALDH2, ALDOC, ALK, AMHR2, AMN, ANGPT1, ANGPTL6, ANKFN1, ANKRD18A, ANKRD18B, ANKRD33B, ANLN, ANXA9, APELA, APOB, APOC2, APOL1, APOL4, AREG, ARHGAP42, ARHGAP6, ARHGEF3, ARID5B, ARL8A, ARL9, ARMC3, ARPP21, ARTN, ARX, ASDURF, ASIC2, ASPG, ATP11A, ATP1A2, ATP1B2, ATP2C2, ATP6V0D2, ATP6V1B1, ATXN7L2, AVPR1A, B3GAT2, B3GNT5, BACH2, BAHCC1, BAMBI, BCAT1, BCO1, BEND4, BHMT2, BICDL2, BLK, BMP4, BMP5, BNIP5, BOC, BPIFB4, BRINP1, BRINP3, BSPRY, C12orf75, C1QL2, C1QL3, C1QL4, C1QTNF7, C1QTNF8, C1orf115, C22orf15, C2CD4A, C2CD4B, C2orf80, C6orf118, C8orf34, CABCOCO1, CABP1, CACHD1, CACNA1B, CACNA1E, CACNA1S, CACNA2D4, CACNG8, CALHM1, CALHM2, CAPN13, CAPN6, CAPN8, CARNS1, CASP12, CASR, CATSPERT, CBLN1, CBLN4, CCBE1, CCDC190, CCDC195, CCDC33, CCDC39, CCDC69, CCER2, CD163L1, CD164L2, CD207, CD52, CD58, CD79B, CD9, CDH2, CDH3, CDH9, CDK18, CDKN2B, CEACAM6, CECR2, CFAP126, CFAP157, CFAP58, CFAP77, CFAP91, CFTR, CGN, CGNL1, CHDH, CHGA, CHN2, CHRNA5, CHRNB4, CHST1, CHST4, CISH, CLCNKA, CLCNKB, CLDN1, CLDN16, CLDN23, CLEC4F, CLMB, CMKLR2, CNGA1, CNGA3, CNKSR1, CNN1, CNN3, CNPY1, CNR1, CNTFR, CNTN2, CNTN6, CNTNAP3B, COL25A1, COL27A1, COL2A1, COL4A3, COL4A4, COL6A6, COL9A2, COLEC11, COLGALT2, COX6B2, CPNE5, CPVL, CRABP1, CRABP2, CRACR2B, CRB2, CRH, CRIP3, CRTAC1, CRYBA1, CRYBG2, CRYGC, CRYGD, CRYM, CRYZL2P-SEC16B, CSDC2, CSGALNACT1, CSH1, CSH2, CSHL1, CSMD2, CSRP2, CTCFL, CTNNA3, CTXND2, CX3CL1, CX3CR1, CYP11A1, CYP24A1, CYP2B6, CYP2S1, CYP2W1, CYP3A5, CYP4F12, CYRIA, CYS1, CYSLTR2, DAPL1, DBI, DCAF12L1, DCAF12L2, DCAF4L1, DCDC2C, DDIT4L, DDO, DDR2, DDX53, DEFB132, DEPP1, DHCR24, DHRS2, DKK2, DLEC1, DLGAP1, DLGAP2, DLK1, DLX3, DNAI2, DOCK1, DOCK11, DOK5, DPF3, DPYS, DPYSL3, DSCAM, DSP, DUSP4, DUSP5, EAF2, EBLN1, ECE2, EDA, EDARADD, EFCC1, EFEMP1, EGLN3, EHF, ELOVL2, EMILIN3, ENDOU, ENPP1, ENPP6, EPHA10, EPHA6, EPHB1, EPHB6, EPN3, EPPK1, EPS8, EPS8L1, ETNK2, EVPL, FA2H, FAM107A, FAM135B, FAM153A, FAM162B, FAM163A, FAM167A, FAM171A1, FAM181B, FAM194C, FAM216B, FAM24B, FAM43A, FAM53A, FBLN5, FBXL7, FEV, FGD5, FGF10, FGF13, FGF14, FGF7, FKBP10, FLRT3, FNDC9, FOLR1, FOXI2, FOXL2NB, FOXO6, FRMD4B, FSCN2, FSHB, FZD10, GABRA2, GABRE, GABRG1, GABRR2, GADD45G, GAL3ST1, GAL3ST3, GALNT12, GALNT5, GALR1, GALR2, GATA2, GATA3, GCNT3, GCNT4, GCNT7, GDF15, GDF7, GDNF, GDPD2, GGTLC2, GH1, GH2, GHRHR, GHSR, GLIS3, GLP1R, GLRA3, GLUD2, GLYATL1, GNB3, GNG13, GNG5B, GPC3, GPC4, GPR141, GPR143, GPR156, GPR37, GPRIN2, GPRIN3, GRB14, GRID2, GRIK3, GRIK4, GRIN2B, GRIN3B, GRM4, GSDME, GSG1L, GUCA1C, GUCY2F, H2AC7, HAL, HAP1, HAPLN4, HAPSTR2, HAS2, HCRTR1, HDC, HENMT1, HEPACAM2, HERC5, HES5, HES6, HK2, HLA-G, HMGA2, HOPX, HOXB2, HOXB3, HOXB4, HOXB5, HOXB6, HOXD8, HPD, HPGD, HPGDS, HPN, HRCT1, HTATSF1, HTR1A, HTR1D, HTR1F, HTR4, IBSP, ID3, IDH1, IDI2, IFI27, IGF2BP2, IGFBP5, IGFL2, IGFL4, IGSF5, IGSF9, IGSF9B, IL12RB2, IL17RB, IL18R1, IL1R1, IL31RA, IL36R, IMPA2, INPP5J, INSYN2A, IPCEF1, IQGAP2, IRAG1, IRAK3, IRGC, IRX5, ISG15, ISL2, ITGB6, ITIH5, ITPR2, ITPR3, JPH1, KCNA4, KCNA5, KCNAB3, KCNG4, KCNH4, KCNH8, KCNIP1, KCNK12, KCNK3, KCNK4, KCNMB1, KCNMB4, KCNN1, KCNQ1, KCNQ3, KCNS2, KCNT2, KCNV1, KCP, KCTD14, KDELR3, KIAA1217, KIAA1549L, KIF12, KIF21B, KISS1R, KLF8, KLHDC8B, KLHL29, KLHL35, KLHL41, KLRD1, KREMEN2, KRT17, KRT222, KRT23, KRT80, KRTAP10-1, KRTAP5-10, L1TD1, LAMA2, LAMP5, LARGE2, LCN12, LDLRAP1, LGALSL, LHB, LHFPL6, LHX5, LIF, LMOD3, LMX1B, LOC102725191, LOC105379199, LOC107983987, LOC122455342, LRMDA, LRRC3, LRRC4, LRRC55, LRRK1, LRRN4CL, LRRTM1, LRRTM2, LTC4S, LURAP1, LURAP1L, LY6H, LY75, LYPD6, MACIR, MAGEA12, MAGEA3, MAGEC1, MAGEC2, MAOA, MAOB, MAP3K20, MAPK15, MARCHF11, MATN1, MBNL3, MCF2, MCHR1, MCOLN2, MCTP1, MDK, MEGF10, MEIS3, MFAP3L, MGAM, MGARP, MGAT3, MGP, MISP, MLNR, MLPH, MOCOS, MOXD1, MPO, MPP7, MRO, MS4A8, MSS51, MSX1, MT-ND6, MTARC2, MTHFD2, MUC15, MUC19, MUC4, MYH11, MYH7B, MYL11, MYO15A, MYO16, MYOCD, MYOZ3, NAALADL1, NAV2, NBL1, NCAN, NCAPG2, NECAB1, NECTIN3, NECTIN4, NEFH, NEK5, NEU4, NEUROD1, NEUROD4, NFATC4, NFE2L3, NGB, NGF, NHERF1, NHLRC4, NKAIN1, NKX2-2, NKX3-1, NLRC5, NLRP11, NLRP2, NOX1, NOX4, NPB, NPHS2, NPM2, NPNT, NPPA, NPW, NR1H4, NR5A1, NR6A1, NRAP, NREP, NRK, NRN1, NRN1L, NRTN, NRXN1, NTNG1, NTRK2, NUDT10, NUPR2, NYNRIN, OCM, OLFM1, OMG, OPLAH, OPRM1, OR7A5, OR7C1, OSBPL3, OST4, OTOS, OXGR1, P2RX5, P2RX7, PAGE2, PAGE2B, PALMD, PALS2, PAMR1, PAPLN, PAPOLB, PAPPA2, PATL2, PAX6, PCARE, PCDH11Y, PCDH8, PCDHA1, PCED1B, PCK1, PCSK5, PCSK6, PCYT1B, PDCD1, PDE11A, PDE2A, PDE4C, PDE6C, PDE6G, PDGFRA, PDLIM1, PDLIM4, PDZK1, PGR, PHF13, PHLDA1, PHLDB2, PHYHD1, PIK3C2G, PIP5K1B, PITX2, PIWIL1, PKD1L3, PKDREJ, PKHD1, PKIB, PLA2G4D, PLA2G5, PLAC9, PLAGL1, PLAUR, PLCD3, PLCH1, PLCXD3, PLEKHG4B, PLLP, PLPPR3, PNCK, PNMA5, PNMA6F, PODN, PODNL1, POTEE, POTEF, POU1F1, POU2AF3, POU3F2, POU6F2, PPARGC1B, PPEF1, PPP1R14A, PPP1R1B, PPP1R3D, PRCD, PRDM16, PRDM8, PRELP, PREX2, PRKG1, PRL, PRLR, PRMT8, PROCA1, PROZ, PRPH2, PRR18, PRR5, PRRG1, PRRT4, PRSS33, PRSS50, PRSS58, PRTN3, PTGS2, PTMS, PTPRE, PTPRK, PXDN, RAET1E, RAG2, RAPGEF3, RAX2, RBBP8NL, RBM24, RBP3, RCOR2, RD3, RDH10, RERG, RERGL, RFX4, RGL3, RGN, RGS16, RGS17, RGS7, RGS8, RHBDF2, RHBG, RHEBL1, RLN3, RNF182, RNF212, RNF44, ROBO2, ROPN1L, ROR1, ROR2, RPH3A, RTKN2, RTN4RL2, RTP4, RYR1, RYR3, S100A6, SACK1H, SAGE1, SATB1, SCGB3A1, SCN1A, SCN2B, SCN4A, SCN9A, SCNN1G, SCRT1, SCRT2, SDC4, SEC14L4, SEC14L6, SEC16B, SEMA3A, SEMA4G, SEMA5A, SEMA6A, SEMA7A, SEPTIN14, SERPINF1, SEZ6L, SGMS2, SH3PXD2A, SHH, SHISA8, SHOX2, SKIDA1, SLAMF1, SLC10A4, SLC10A6, SLC12A1, SLC12A4, SLC12A5, SLC14A2, SLC17A8, SLC17A9, SLC18A1, SLC18A3, SLC1A3, SLC22A14, SLC24A4, SLC24A5, SLC25A43, SLC26A8, SLC26A9, SLC27A6, SLC30A10, SLC32A1, SLC38A11, SLC38A4, SLC38A8, SLC44A3, SLC45A3, SLC4A4, SLC5A8, SLC6A15, SLC6A5, SLC8A2, SLCO4C1, SLIT1, SLITRK5, SMARCD3, SMPD4, SMPDL3B, SNCAIP, SNCB, SNX22, SOHLH1, SORCS1, SORCS2, SORD, SOX5, SP140, SP5, SP8, SPATA18, SPEG, SPINK2, SPMIP8, SPOCK1, SPOCK3, SPRR2F, SPRY2, SPRY4, SPTLC3, SPX, SREBF1, SRPRB, SRPX2, SSC5D, ST6GALNAC2, ST8SIA5, STAC2, STAP2, STEAP1B, STIM2, STK26, STRA6, STXBP6, STYXL2, SULT1C4, SUSD4, SYNDIG1, SYNDIG1L, SYT13, SYT16, TAC4, TAFA2, TAMALIN, TBC1D31, TCEA3, TCP10L, TDRD10, TDRD9, TEKT1, TEKT4, TESPA1, TFAP2B, TFPI2, TGFBR3L, THBS2, TIAM1, TIMP4, TLCD2, TLE2, TM6SF2, TMC2, TMC4, TMEM108, TMEM132B, TMEM132C, TMEM132D, TMEM132E, TMEM140, TMEM150C, TMEM158, TMEM163, TMEM200C, TMEM221, TMEM233, TMEM255A, TMEM272, TMEM45A, TMEM52B, TMEM74, TMPRSS3, TMPRSS7, TMPRSS9, TMTC4, TNFRSF11B, TNFRSF19, TNFSF11, TNFSF12, TOX, TPH1, TRHR, TRIM5, TRIM55, TRIM7, TRIOBP, TRIP10, TRMT9B, TRNP1, TRPC7, TRPM3, TSHZ1, TSHZ3, TSPAN1, TSPAN19, TTC24, TTC29, TTC39C, TTN, TUBA4B, TUBB4A, UBE2L5, UBQLNL, UNC13C, UNC13D, UPK3A, USH1G, VANGL2, VARS1, VAX2, VGLL1, VSIG10L2, VSNL1, VSTM1, VSTM2L, VTN, VWA3A, VWA3B, VXN, WDR64, WEE2, WFDC2, WIPI1, WNT5B, XCR1, YPEL4, ZACN, ZAR1, ZBED2, ZBP1, ZBTB7C, ZFPM2, ZNF215, ZNF536, ZNF541, ZNF560, ZNF667, ZNF679, ZNF703, ZNF750, ZPBP2, ZSCAN31, ZSCAN4

Column: 12935_2023_2863_MOESM1_ESM.xlsx-SuppTab_7-Unnamed_1
Genes (391): AANAT, ACADL, ACAN, ACER3, ACR, ACSBG2, ACTA1, ADAM23, ADAMTS14, ADAMTS15, ADAMTS17, ADCYAP1, ADH1A, ADH1C, ADRA2A, AFP, AKAP3, ALB, ALDH1A2, ALDH1A3, ALDH2, ALDOC, AMHR2, ANGPT1, ANLN, APOB, APOC2, APOL1, AREG, ARHGAP42, ARHGAP6, ARTN, ATP1A2, ATP1B2, ATP6V0D2, ATP6V1B1, B3GAT2, B3GNT5, BAMBI, BCO1, BLK, BMP4, BMP5, BOC, CACHD1, CACNA1B, CACNA1E, CACNA1S, CACNA2D4, CACNG8, CALHM1, CARNS1, CASR, CBLN1, CBLN4, CD79B, CD9, CDH2, CDH3, CDH9, CFTR, CHDH, CHGA, CHRNA5, CHRNB4, CHST1, CHST4, CISH, CLCNKA, CLCNKB, CLDN1, CLDN16, CLDN23, CNGA1, CNGA3, CNN1, CNR1, CNTFR, CNTN2, COL25A1, COL27A1, COL2A1, COL4A3, COL4A4, COL6A6, COL9A2, COLEC11, COLGALT2, COX6B2, CRH, CSGALNACT1, CSH1, CSH2, CSHL1, CX3CL1, CX3CR1, CYP11A1, CYP24A1, CYP2S1, CYP3A5, CYP4F12, CYSLTR2, DBI, DCAF12L1, DCAF12L2, DDO, DHCR24, DKK2, DLGAP1, DLGAP2, DLK1, DNAI2, DOCK1, DOK5, DPF3, DPYS, DPYSL3, DSP, EDA, EDARADD, EFEMP1, ENPP1, ENPP6, EPHA10, EPHA6, EPHB1, EPHB6, EPN3, EPS8, EVPL, FA2H, FBLN5, FGF10, FGF7, FKBP10, FLRT3, FOLR1, FSHB, FZD10, GABRA2, GABRE, GABRG1, GABRR2, GAL3ST1, GALNT12, GALNT5, GALR1, GALR2, GATA2, GATA3, GCNT3, GCNT4, GCNT7, GDF7, GDNF, GH1, GH2, GHRHR, GLP1R, GLRA3, GLUD2, GNB3, GNG13, GPC3, GPC4, GRB14, GRID2, GRIK3, GRIK4, GRIN2B, GRIN3B, GRM4, GUCA1C, GUCY2F, H2AC7, HAL, HAP1, HDC, HENMT1, HERC5, HK2, HLA-G, HOXB2, HOXB3, HOXB4, HOXB5, HOXB6, HPGDS, HTR1A, HTR1D, HTR1F, IBSP, IDH1, IDI2, IFI27, IGF2BP2, IGFBP5, IL12RB2, IL1R1, IMPA2, INPP5J, IQGAP2, IRAG1, IRAK3, ISG15, ISL2, ITGB6, ITPR2, ITPR3, JPH1, KCNA4, KCNA5, KCNAB3, KCNG4, KCNH4, KCNH8, KCNK12, KCNK3, KCNK4, KCNMB1, KCNMB4, KCNN1, KCNQ1, KCNQ3, KCNS2, KCNV1, KDELR3, KLHL41, KLRD1, KREMEN2, LAMA2, LDLRAP1, LHB, LIF, LMOD3, LMX1B, LRRC4, LRRTM1, LRRTM2, LY6H, MAGEA12, MAGEA3, MAGEC1, MAGEC2, MAOA, MAOB, MATN1, MCHR1, MDK, MGAM, MISP, MPO, MT-ND6, MUC15, MUC4, MYH11, MYH7B, MYL11, NBL1, NCAN, NCAPG2, NECTIN3, NECTIN4, NEU4, NEUROD1, NGB, NGF, NHERF1, NOX1, NOX4, NPB, NPNT, NPPA, NPW, NR1H4, NR5A1, NRAP, NRTN, NRXN1, NTNG1, NTRK2, OPLAH, OPRM1, OR7A5, OR7C1, OXGR1, P2RX5, P2RX7, PAPPA2, PAX6, PCK1, PCSK5, PCSK6, PCYT1B, PDE11A, PDE2A, PDE4C, PDE6C, PDE6G, PDGFRA, PDLIM1, PDLIM4, PDZK1, PGR, PIK3C2G, PIP5K1B, PIWIL1, PLA2G4D, PLA2G5, PLAUR, PLCD3, PLCH1, POU1F1, PPARGC1B, PRELP, PRKG1, PRL, PRLR, PROZ, PRR18, PRTN3, PTGS2, PTPRK, RBP3, RDH10, RGS16, RGS17, RGS7, RGS8, RLN3, ROBO2, ROPN1L, ROR1, ROR2, RTP4, RYR1, RYR3, SCN1A, SCN2B, SCN4A, SCN9A, SCNN1G, SCRT1, SDC4, SEC16B, SEMA3A, SEMA5A, SGMS2, SHH, SHISA8, SLC12A4, SLC12A5, SLC17A8, SLC18A1, SLC18A3, SLC30A10, SLC32A1, SLC8A2, SLIT1, SMARCD3, SMPD4, SNCB, SOHLH1, SORCS2, SORD, SPRR2F, SPRY2, SPRY4, SPX, SREBF1, ST6GALNAC2, STAC2, SYT13, SYT16, TAMALIN, TDRD9, THBS2, TIAM1, TNFRSF11B, TNFSF11, TNFSF12, TRIM55, TRIOBP, TTN, TUBB4A, VANGL2, VTN, WNT5B, XCR1, ZBP1, ZFPM2

Column: 12935_2023_2863_MOESM1_ESM.xlsx-SuppTab_8-Unnamed_1; 12935_2023_2863_MOESM1_ESM.xlsx-SuppTab_8-Unnamed_13
Genes (40): ANGPT1, ATP1B2, BCAT1, CABP1, CHGA, CSHL1, DLK1, DPYSL3, DUSP4, EPHB6, EPS8, FOLR1, GADD45G, GAL3ST3, GATA3, GH1, GH2, GNB3, GPC3, HLA-G, HTATSF1, ID3, IDH1, IGFBP5, IMPA2, KCNK3, KDELR3, NCAPG2, PITX2, POU1F1, PRL, RGS16, RYR1, SDC4, SEMA3A, SEZ6L, SPOCK3, THBS2, TTN, VSNL1

Column: 12935_2023_2863_MOESM1_ESM.xlsx-SuppTab_9-Unnamed_7
Genes (82): ABHD14A-ACY1, ADRA2C, AHNAK2, AQP3, AR, ARHGAP28, ARSI, B3GALT1, C10orf71, C17orf58, CCDC102A, CCK, CD164L2, CENPVL2, CFAP157, CNKSR3, CNTN5, COL8A2, COLEC12, CPNE5, EDA2R, EEF2K, ENTPD2, FBLN5, FGFR3, FOXJ1, GLDN, GMNN, GPR12, GPR37L1, GREB1, GRIN1, GRIN3A, HCN2, HSCB, HSPB6, IL34, KCNA1, KCNF1, KCNH5, LGI3, LGI4, LILRB5, LINGO3, LPCAT2, LRRC63, LYVE1, MLXIPL, MRC1, NCAN, NDUFAF2, NKAIN2, NOS1, NPDC1, NXPH4, OLFM3, OPRD1, P2RY12, PCDHA1, PCDHA2, PLP1, PLSCR4, PRRG3, PRRX1, PSTPIP2, PTCHD1, PTGER3, RGS4, RORB, RPS27L, S100B, SAMD11, SCGN, SESN2, SFRP2, SFRP4, SMIM10, SMIM10L2B, SPATA31C2, TRDN, UST, ZNF521

Column: 12935_2023_2863_MOESM1_ESM.xlsx-SuppTab_11-Protein-Protein_interaction_results_for_differentially_expressed_genes_between_SSA_treated_untreated_PitNET_GH_groups_FDR_0_05; 12935_2023_2863_MOESM1_ESM.xlsx-SuppTab_11-Unnamed_1
Genes (15): AR, CCK, COLEC12, GRIN1, GRIN3A, KCNA1, KCNF1, KCNH5, LGI3, NCAN, NOS1, NPDC1, OLFM3, UST, ZNF521

Column: 12935_2023_2863_MOESM1_ESM.xlsx-SuppTab_12-Unnamed_9
Genes (1746): AAK1, AAMP, AASS, ABCA1, ABCB8, ABHD6, ABI2, ABL1, ABLIM1, ABLIM3, ACACA, ACAD8, ACAD9, ACAP3, ACAT1, ACBD5, ACOT9, ACSL3, ACSS1, ACSS2, ACTN4, ADAM22, ADAM32, ADAMTS2, ADAMTS4, ADAR, ADCY3, ADCY5, ADD2, ADGRD1, ADGRL1, ADGRL3, ADH5, ADI1, ADIPOR2, ADNP2, AFG3L2, AGPAT3, AGPS, AGT, AIFM1, AIP, AKAP10, AKAP13, AKAP6, AKR1C2, AKR1C3, AKT2, ALDH18A1, ALDH7A1, ALG2, ALKBH3, AMD1, AMFR, AMMECR1, AMOT, AMY2B, ANAPC10, ANGEL1, ANKFN1, ANKLE2, ANKRD11, ANTXR1, ANXA7, AOPEP, AP1AR, AP3D1, AP3M2, AP4E1, AP5M1, APH1A, API5, APOL2, APOL6, APPBP2, APPL1, APTX, ARAP1, ARAP2, AREL1, ARF3, ARF6, ARHGAP1, ARHGAP17, ARHGAP23, ARHGAP26, ARHGAP44, ARHGAP5, ARHGEF10, ARHGEF26, ARHGEF7, ARID5B, ARIH2, ARL4A, ARL4C, ARL5A, ARL6IP6, ARMCX5, ARNT, ARNT2, ARPIN, ARRB2, ARRDC3, ASAP3, ASCC1, ASF1A, ASH2L, ASPH, ASTE1, ASXL3, ATAD2B, ATF3, ATG16L2, ATIC, ATL1, ATP1B2, ATP2B1, ATP2C1, ATP5IF1, ATP5MC3, ATP6V0A1, ATP6V1C2, ATP8A2, ATP8B4, ATP9A, ATPAF1, ATXN1, ATXN2L, AUP1, AUTS2, B3GALNT2, B3GALT5, B3GAT1, B3GNT7, B4GALT3, B4GALT5, B4GAT1, BACE2, BACH2, BAIAP3, BBOF1, BBS1, BCAT1, BCL11B, BCL2, BCL2L11, BCORL1, BEND3, BEX4, BFAR, BICC1, BIRC6, BLOC1S5, BMAL1, BNIP2, BNIP3, BOD1L1, BORCS5, BORCS8, BPGM, BRD2, BRD7, BRD9, BRIP1, BRWD3, BSN, BTG2, C10orf88, C11orf24, C11orf52, C14orf132, C14orf39, C15orf61, C19orf12, C1RL, C1orf174, C20orf204, C2orf69, C3, C4orf33, C6orf89, CA12, CAB39, CACNA1D, CACUL1, CACYBP, CADPS2, CALD1, CALM1, CAMK2B, CAMK2G, CAMLG, CAMSAP1, CAMTA1, CAND2, CAPN1, CARD8, CASD1, CASK, CASP3, CAV2, CBFA2T2, CBLB, CCAR1, CCDC107, CCDC134, CCDC15, CCDC25, CCDC30, CCDC51, CCDC80, CCDC85C, CCND2, CCNG1, CCNJL, CCNL1, CCS, CCT5, CCT6A, CCT7, CD226, CD2AP, CD5, CD74, CDADC1, CDC14A, CDC25A, CDC42BPA, CDC73, CDCA3, CDHR3, CDK10, CDK12, CDK5RAP2, CDKL5, CDO1, CDON, CECR2, CELF1, CEMIP, CENPN, CENPP, CEP104, CEP44, CEP63, CEP68, CEP76, CEP95, CETN3, CFAP20, CFAP20DC, CFAP47, CGGBP1, CHCHD10, CHD1, CHD1L, CHD9, CHIC1, CHL1, CHMP1B, CHMP4B, CHST11, CHST12, CHTOP, CHUK, CIART, CIC, CINP, CIRSR, CITED2, CKAP5, CLDND1, CLEC2D, CLINT1, CLK2, CLPTM1L, CMTM4, CNIH3, CNNM4, CNOT1, CNOT4, CNOT9, CNPPD1, COA1, COBLL1, COG2, COG4, COL4A4, COL8A2, COLQ, COMMD2, COPRS, COPS4, COPS5, COPS7A, COQ8B, CORO1C, COTL1, COX15, COX16, CPEB4, CPLANE1, CPNE3, CPSF1, CPSF2, CPT2, CRACD, CRADD, CRAMP1, CREB3, CREB3L2, CREB5, CREBZF, CREM, CRIM1, CRKL, CROCC, CRPPA, CRY1, CSGALNACT1, CSNK1A1, CSNK1E, CSNK1G1, CSNK2A2, CSPP1, CSRNP3, CSTF2T, CSTF3, CTDSPL, CTNNA1, CTNNA2, CTPS1, CTPS2, CTSK, CTSZ, CTTN, CTTNBP2NL, CXCL16, CXCL8, CXXC4, CXXC5, CXorf38, CYB561D1, CYB5R2, CYP1B1, CYP20A1, CYP4F3, CYSTM1, CYTH2, DALRD3, DAP3, DAZAP1, DCAF5, DCAF6, DCBLD2, DCLK2, DCTD, DCTN3, DDI2, DDIAS, DDR2, DDTL, DDX3X, DDX5, DDX55, DENND2A, DENND4A, DEPP1, DGCR2, DHTKD1, DHX29, DHX36, DHX57, DIO2, DIPK1A, DISP2, DIXDC1, DKK3, DLC1, DLEC1, DLG3, DLGAP1, DLGAP2, DMAC1, DMAP1, DMTF1, DNAH7, DNAJA3, DNAJC24, DNAJC3, DNAJC8, DNMT1, DOLK, DPAGT1, DPH6, DPYD, DRC11, DRC4, DRC8, DSTYK, DTWD2, DTX3, DTX3L, DTX4, DUSP19, DYRK1A, EBNA1BP2, ECHS1, EDEM1, EDEM3, EDRF1, EGLN3, EHMT2, EIF2AK1, EIF2AK4, EIF3E, EIF3K, EIF4A3, EIF4B, EIF4E, EIF4EBP2, EIF4G2, ELK1, ELK4, ELL2, ELMO1, ELP3, EMC10, EMC3, EML4, EML6, ENDOD1, ENO2, ENOX2, ENPP2, ENPP5, ENTPD4, ENTPD5, ENTREP3, EP400, EPAS1, EPB41, EPB41L2, EPHA10, EPM2A, EPOR, EPRS1, EPS15L1, ERBB3, ERCC4, ERCC6L2, ERICH3, ERMP1, ESRRG, ETAA1, ETF1, ETFBKMT, ETFRF1, ETS2, EVI5L, EXD2, EXOC1, EXOC4, EXOC8, EXOSC8, EYA3, F11R, F2R, FADS1, FAM107A, FAM110B, FAM114A1, FAM117A, FAM13A, FAM174A, FAM177A1, FAM193B, FAM20B, FAM228B, FAM76B, FAN1, FANCF, FARP2, FAT2, FAXDC2, FBRS, FBXL17, FBXL20, FBXO42, FBXO44, FBXW11, FBXW2, FDFT1, FDPS, FERRY3, FGD4, FGF14, FGFR1, FHDC1, FICD, FKBP9, FLOT1, FMN2, FMNL3, FNIP1, FOSB, FOXJ2, FOXJ3, FOXK1, FOXK2, FOXO4, FREM3, FRMD6, FRMPD2, FRRS1L, FSHB, FSIP2, FSTL4, FUBP1, FUNDC1, FUS, FUT8, FYN, FYRD1, FYTTD1, FZD1, GAA, GAB2, GABARAPL1, GABPA, GADD45GIP1, GALK2, GALNT1, GALNT5, GALNT7, GAN, GAP43, GAREM2, GARIN1A, GARRE1, GATAD2A, GCDH, GCK, GGA2, GGCX, GGPS1, GIGYF1, GJD2, GK5, GLCCI1, GLTP, GLUL, GNA12, GNAO1, GNG7, GNL3L, GNS, GOLGA4, GOLGA6L4, GOLGA6L7, GOLM2, GOSR1, GOT1, GPATCH2, GPC6, GPCPD1, GPM6B, GPR157, GPR158, GPR161, GPRASP3, GRAMD1A, GRHPR, GRIK3, GRIN2B, GRPEL1, GSK3A, GSK3B, GSTCD, GTF2E2, GTF2H2, GTF2H3, GTF2IRD1, GTF3C4, GTF3C6, GTPBP4, GVQW3, GXYLT1, GYG1, GYS1, GZF1, H3-3B, H4C14, HABP4, HACL1, HADHA, HAUS6, HDAC1, HDAC11, HDAC3, HDGFL3, HEBP1, HELLS, HENMT1, HERC2, HERPUD1, HEXB, HIBCH, HLA-B, HLA-G, HLTF, HMBS, HMGCLL1, HMGCR, HMOX2, HNRNPH2, HNRNPLL, HNRNPUL2, HOMER1, HOMER2, HOMEZ, HOOK1, HP1BP3, HPS4, HSBP1, HSD17B10, HSD17B7, HSP90B1, HSPA12A, HSPA4, HTT, HYCC2, ICA1L, IDH3B, IER5, IFI27L1, IFNAR1, IFNGR1, IFNLR1, IFT140, IFT27, IFT43, IFTAP, IGF1R, IGF2BP1, IGFBPL1, IGIP, IGSF3, IGSF9B, IKZF2, IL10RB, IL13RA1, IL13RA2, IL17RA, INAFM2, ING3, INHBE, INO80, INSYN2A, INSYN2B, INTS3, INTS7, IP6K2, IQCE, IQCK, IQGAP1, IQSEC2, IRAK3, ISOC2, IST1, ITGA4, ITGA8, ITGBL1, ITM2A, ITPK1, ITPRIPL2, ITSN2, JAKMIP3, JARID2, JKAMP, JPT1, JPT2, JRKL, KANSL1, KBTBD2, KBTBD3, KCMF1, KCNA4, KCNAB1, KCNC1, KCNC4, KCNJ3, KCNJ5, KCNJ6, KCNS2, KCTD3, KDM5A, KDSR, KHDRBS1, KHSRP, KIAA0040, KIAA0232, KIAA0319, KIAA0753, KIAA2013, KIF16B, KIF1A, KIF1B, KIF21A, KIN, KLC2, KLF9, KLHL13, KLHL24, KLHL36, KLHL42, KLHL5, KLHL8, KMT2D, KPNA1, KPNA4, KPNA5, KRABD4, KRT18, KRT75, KTN1, KY, L2HGDH, LAMC1, LAMC2, LAMP2, LAMTOR3, LAPTM4B, LARGE1, LARS1, LAT, LCORL, LDAH, LDB1, LDLR, LEMD3, LHFPL2, LIFR, LIMD1, LIN7C, LMBRD2, LMLN, LMO4, LMOD3, LPCAT2, LPCAT3, LPIN3, LRAT, LRCH4, LRP1B, LRP2BP, LRPPRC, LRRC27, LRRC57, LRRC58, LRRC8D, LRRFIP2, LRRTM2, LSM10, LTA4H, LTB4R, LUC7L2, LYPLA1, LZTR1, LZTS3, MAD2L2, MAGI2, MAGI3, MAK16, MAL2, MAMDC2, MAML3, MAN2B1, MAN2B2, MANF, MANSC1, MAP1A, MAP1LC3B, MAP2K1, MAP3K13, MAP4K2, MAP7D3, MAP9, MAPK14, MAPK1IP1L, MARCHF3, MARCHF8, MARK2, MARVELD1, MARVELD3, MAS1, MASTL, MATCAP1, MBD1, MBD3, MBD4, MBD5, MBD6, MBNL1, MBNL3, MBTPS2, MCF2L2, MCM10, MCM3, MCM3AP, MCM5, MCRIP1, MCTP2, MDC1, MDGA2, MDH1, ME1, MED1, MED12, MED12L, MED15, MED21, MED24, MED27, MED29, MED4, MED6, MEPCE, METTL21A, METTL4, MFAP1, MFF, MFSD2A, MFSD6, MGA, MICAL2, MICU3, MID2, MIF, MINDY2, MKI67, MKRN1, MLH1, MMAA, MMP16, MMS19, MMUT, MOGS, MOK, MON2, MORC3, MORN1, MOSPD2, MPC1, MPHOSPH8, MPP3, MRAS, MRLN, MRPL14, MRPL15, MRPL24, MRPL30, MRPL33, MRPL38, MRPL40, MRPL42, MRPL9, MRPS15, MRPS16, MRPS5, MRPS6, MRRF, MSANTD3, MSANTD4, MSH2, MSH6, MSI2, MT-CO2, MT-ND1, MT-ND4, MT-ND6, MTA3, MTAP, MTCL2, MTFMT, MTMR2, MTOR, MTPAP, MTURN, MVP, MX1, MXD1, MXD4, MYCL, MYEF2, MYH11, MYL6B, MYO19, MYO5A, MYOF, NAA10, NAA15, NAA25, NAAA, NAF1, NAGK, NAGPA, NAMPT, NANOS1, NAV3, NBAS, NBEA, NBPF19, NBPF20, NBPF9, NBR1, NCBP1, NCEH1, NCKAP5L, NCOA2, NCOA6, NDRG1, NDRG2, NDUFA7, NDUFA9, NDUFB11, NDUFB2, NDUFC1, NDUFS1, NDUFS5, NECTIN1, NECTIN3, NEIL1, NEK9, NEMF, NEMP1, NEO1, NF1, NF2, NFAT5, NFATC3, NFE2L1, NFIA, NFKBID, NFRKB, NGDN, NHSL1, NICN1, NIN, NIPAL1, NIPSNAP2, NISCH, NIT2, NKAIN3, NKPD1, NKTR, NLRC5, NLRP2, NME1, NME9, NOC3L, NOL9, NOMO1, NOP2, NOP58, NOVA1, NPAT, NPFFR1, NPHP4, NPIPA1, NPIPB2, NPIPB5, NPIPB8, NPLOC4, NR2C2AP, NR3C2, NRG4, NSD2, NSFL1C, NSUN5, NT5DC3, NUCB2, NUDCD1, NUDCD2, NUP188, NUP214, NUP42, NUP50, NUP58, NUP62, NUTM2G, NWD2, NXF1, NYAP2, NYNRIN, OAS2, OAS3, OBSL1, OCIAD1, ODF2, OFD1, OGG1, ONECUT2, OPN3, OR7C1, OS9, OSBPL6, OTULIN, OXNAD1, P2RX4, P4HA2, PA2G4, PABPC1, PAFAH1B1, PAM16, PANK3, PANK4, PAPPA, PARM1, PARP16, PARP6, PAX1, PAX5, PBX1, PBX2, PCBD2, PCCA, PCDH7, PCF11, PCGF1, PCGF5, PCM1, PCNT, PCSK5, PCSK7, PDCD10, PDCD2, PDCD6IP, PDE12, PDE8A, PDK1, PDPK1, PDS5A, PDXDC1, PDZD11, PEDS1, PELI2, PELO, PEX12, PEX19, PEX5L, PGK1, PGM3, PGR, PHACTR4, PHAF1, PHF14, PHF19, PHF3, PHF6, PHKG2, PHLPP2, PHYKPL, PI4KA, PIBF1, PIEZO1, PIGG, PIGH, PIH1D1, PIK3C2A, PIK3C3, PIP4K2B, PIP5K1A, PKM, PKNOX1, PKP4, PLCB2, PLCB4, PLEKHA1, PLEKHA5, PLEKHA6, PLEKHA7, PLEKHB2, PLEKHM3, PLGRKT, PLIN2, PLLP, PLPP3, PLPP5, PLXNA4, PMM2, PMP22, PMPCB, PMS1, PNKD, PNP, PNPLA2, POLDIP3, POLK, POLL, POLR1A, POLR1H, POLR2C, POTEB3, POU2F2, PPA1, PPARA, PPIP5K2, PPM1A, PPM1H, PPP1R13B, PPP1R16B, PPP1R3D, PPP1R7, PPP2R1B, PPP2R3A, PPP4C, PPP4R3A, PPTC7, PRELID2, PREPL, PREX1, PRKAB2, PRKACA, PRKD1, PRLHR, PROX1, PRP4K, PRPF4, PRPF8, PRPSAP1, PRR13, PRR14, PRRC1, PRRC2C, PRSS23, PRUNE2, PSG5, PSMA7, PSMB3, PSMD12, PSMD13, PSMD5, PSMD6, PSME2, PTBP1, PTCH1, PTDSS1, PTGES2, PTGR1, PTK2, PTPN23, PTPN9, PTPRD, PTPRE, PTPRJ, PTPRN2, PTPRU, PWP1, PXYLP1, QKI, QNG1, RAB11FIP5, RAB27B, RAB29, RAB31, RAB3IP, RAB43, RAB6B, RAB6C, RAB9A, RABIF, RAD18, RAD21, RAD23B, RAD54L2, RAE1, RALBP1, RALGAPA2, RALGPS1, RAN, RANBP17, RANBP2, RANGAP1, RAP1A, RAP1GAP2, RARB, RASA1, RASA4, RASA4B, RASGRF1, RASSF5, RB1, RBBP9, RBCK1, RBIS, RBL2, RBM12, RBM17, RBM28, RBM39, RBM4, RBM45, RBM48, RBM7, RBMS2, RBMS3, RBMX2, RCAN2, RCC1, REEP1, REL, RETREG3, RFWD3, RFXANK, RGS12, RGS3, RHEB, RHOXF2, RIC3, RIMKLA, RIN2, RIPK1, RNASEH1, RNASEH2B, RNF14, RNF185, RNF207, RNF212, RNF4, RNF41, RNFT2, RNMT, ROCK1, ROCK2, ROR1, RORC, RPF1, RPGR, RPL12, RPL28, RPL7L1, RPL9, RPS13, RPS27A, RRBP1, RRP7A, RSBN1, RSPH3, RSPH4A, RSU1, RUBCNL, RUNX1, RUNX1T1, RUVBL1, RYR2, SACM1L, SAMD3, SAMD4A, SAMD9, SAR1B, SART1, SASH1, SBDS, SBF2, SC5D, SCAI, SCFD2, SCHIP1, SCIMP, SCLY, SCMH1, SCML2, SCN2A, SCN8A, SCYL2, SDCCAG8, SDHA, SDHB, SEC14L1, SEC62, SECISBP2, SELENOT, SEMA4D, SENP3, SEPHS2, SEPTIN3, SEPTIN9, SERINC1, SESN3, SETBP1, SETD7, SETX, SEZ6, SEZ6L2, SF3B1, SFMBT2, SFT2D1, SGPL1, SGSH, SH2B1, SH2B3, SH3BP4, SHF, SHPRH, SIPA1L1, SIRAL2, SIX1, SIX6, SKAP1, SLA2, SLAMF1, SLC10A7, SLC12A2, SLC12A9, SLC16A3, SLC19A2, SLC22A23, SLC24A2, SLC25A12, SLC25A18, SLC25A25, SLC25A28, SLC25A29, SLC25A51, SLC29A2, SLC35A5, SLC37A1, SLC37A3, SLC38A7, SLC39A11, SLC41A3, SLC44A1, SLC44A4, SLC49A4, SLC4A11, SLC4A1AP, SLC6A20, SLC6A6, SLC6A8, SLC71A1, SLC7A8, SLC8A1, SLC9A1, SLC9A9, SLCO3A1, SLIT3, SMAD2, SMAD5, SMARCA5, SMARCAL1, SMARCB1, SMARCD1, SMC1A, SMC6, SMG6, SMG9, SMPD3, SMURF2, SNAP91, SNAPC3, SNRNP35, SNRPA1, SNX1, SNX15, SNX16, SNX25, SNX30, SOAT1, SOBP, SOCS5, SOD2, SORL1, SOWAHC, SP110, SP2, SPAG1, SPAG9, SPARC, SPART, SPATA31H1, SPATA6, SPCS3, SPDL1, SPEG, SPEN, SPG21, SPINT2, SPP1, SPRY3, SPTBN1, SPTSSA, SPTY2D1, SRD5A3, SREBF2, SREK1, SREK1IP1, SRP68, SRPK2, SRPX, SRRM3, SRRM4, SRSF8, SRSF9, SSPN, ST18, ST6GALNAC3, ST8SIA3, ST8SIA5, STAG2, STAMBP, STAT1, STAU2, STIM1, STK11IP, STK17A, STK3, STOML1, STRC, STT3A, STT3B, STX4, STX7, STX8, STXBP5, SUGP1, SUN1, SURF4, SV2B, SVOP, SYBU, SYMPK, SYNE2, SYNJ2, SYNRG, SYT1, SYT11, TACC1, TADA2A, TADA3, TAF1, TAF11, TAF6, TAF8, TAFA2, TANC2, TAPBPL, TARS3, TASP1, TATDN3, TBC1D15, TBC1D16, TBC1D22B, TBC1D23, TBC1D4, TBC1D8, TBP, TC2N, TCAF1, TCEA1, TCF20, TCF4, TCHP, TEAD1, TENM4, TENT4B, TENT5C, TEX9, TF, TFAM, TGIF1, TGS1, THAP2, THEM4, THOC3, THOP1, THSD7A, THUMPD2, THYN1, TIMM50, TIMP1, TIMP2, TK2, TLN1, TLR3, TM9SF2, TM9SF4, TMBIM1, TMBIM4, TMCC1, TMED8, TMEM106A, TMEM116, TMEM127, TMEM131, TMEM138, TMEM147, TMEM150C, TMEM170B, TMEM184A, TMEM218, TMEM231, TMEM243, TMEM266, TMEM39B, TMEM45A, TMEM47, TMEM62, TMEM87B, TMOD1, TMOD3, TNFAIP3, TNFAIP8, TNIK, TNRC18, TNRC6B, TOGARAM2, TOMM5, TPBG, TPD52L1, TPH2, TPM3, TRA2A, TRAF3, TRAPPC13, TRAPPC14, TRIM13, TRIM25, TRIM28, TRIM33, TRIM59, TRIO, TRIP12, TRIP4, TRIT1, TRMT11, TRMT2B, TRMU, TRNT1, TRPC3, TRPC7, TSEN15, TSEN2, TSN, TSPAN17, TTC14, TTC16, TTC21B, TTC27, TTC33, TTC39A, TTF1, TTLL12, TTLL4, TUBB2A, TUBGCP3, TUBGCP5, TUT7, TVP23A, TXLNG, TXNIP, TXNRD1, U2AF1, U2SURP, UAP1, UBAP1, UBAP2L, UBE2D4, UBE2J2, UBE2Q1, UBE2Q2, UBE2V1, UBE3B, UBE3C, UBFD1, UBN2, UBR2, UBTF, UBXN2B, UFL1, UGDH, UHMK1, UHRF2, ULK2, ULK3, UNC79, UNK, UQCC6, URGCP, UROS, USP19, USP25, USP30, USP39, USP49, USP7, USP8, UTP14A, UTP15, VAMP3, VAMP7, VASP, VEGFA, VEZF1, VEZT, VMA22, VPS13A, VPS26B, VPS26C, VPS33A, VPS35, VPS36, VPS39, VPS41, VSTM4, WASHC2A, WASHC4, WDR17, WDR19, WDR3, WDR43, WDR54, WDR55, WDR73, WFS1, WHR1, WIPF2, WLS, WNK2, WSCD2, WWC1, WWC2, XIAP, XNDC1N, XPO1, XPO4, XPO5, XRCC4, XRN1, XRN2, YIF1A, YME1L1, YTHDC2, YTHDF2, YWHAB, YY1, ZBTB20, ZBTB39, ZBTB8B, ZC2HC1C, ZC3H14, ZC3H6, ZC3HAV1, ZCCHC7, ZCCHC8, ZDHHC13, ZDHHC2, ZDHHC6, ZFC3H1, ZFHX3, ZFP36, ZFP37, ZFX, ZFYVE1, ZFYVE27, ZHX3, ZMAT1, ZMAT3, ZMIZ2, ZMYM4, ZMYND8, ZNF10, ZNF107, ZNF135, ZNF146, ZNF175, ZNF197, ZNF200, ZNF207, ZNF219, ZNF22, ZNF226, ZNF227, ZNF253, ZNF26, ZNF264, ZNF266, ZNF268, ZNF275, ZNF280D, ZNF286A, ZNF287, ZNF317, ZNF322, ZNF329, ZNF347, ZNF354B, ZNF37A, ZNF385A, ZNF430, ZNF431, ZNF445, ZNF462, ZNF470, ZNF471, ZNF483, ZNF506, ZNF510, ZNF514, ZNF516, ZNF518A, ZNF518B, ZNF519, ZNF529, ZNF540, ZNF544, ZNF576, ZNF584, ZNF598, ZNF606, ZNF615, ZNF623, ZNF639, ZNF646, ZNF649, ZNF660, ZNF664, ZNF718, ZNF721, ZNF75A, ZNF761, ZNF772, ZNF780B, ZNF782, ZNF793, ZNF830, ZNF84, ZNFX1, ZNG1E, ZNHIT1, ZNHIT3, ZNRF1, ZSCAN29, ZSCAN32, ZXDC, ZZZ3
